Paper: PMC9556554
Source: Rummagene, which extracts columns of genes from supplementary tables. Genes are given as human symbols even where the study used another organism, and not in the table's order.

Column: 41598_2022_Article_21147.nxml--Gene_name
Caption: levels of 6 and 14 proteins to be significantly upregulated and downregulated, respectively (Table **2**)  List of significantly dysregulated proteins in PPO-KO cellsALAS1CCDC32GTSF1CACNA2D1MGMTTBC1D2ENO3UQCRHCOX6CCYC1NDUFA4NRMCOX6B1CYP51A1MT-CO3MOXD1COX6A1ARL6IP6CDC20CYCSCYB561D2PPOX
Genes (22): GTSF1 CYB561D2 UQCRH CYP51A1 PPOX COXFA4 CCDC32 MT-CO3 MGMT COX6A1 ALAS1 ARL6IP6 CYC1 NRM MOXD1 CYCS CACNA2D1 CDC20 COX6B1 TBC1D2 COX6C ENO3
